Paper: PMC4677388
Source: Rummagene, which extracts columns of genes from supplementary tables. Genes are given as human symbols even where the study used another organism, and not in the table's order.

Column: srep18215.nxml--Gene_symbol
Caption: GADD45A and CDKN1A in TGF-β signal pathway were apparently differentially expressed following Akbu-LAAO treatment (**Table 1**)  Generic microarray and qRT-PCR determinations of the mRNA expression levels of deregulated genes involved in TGF-β signal pathway in responding to Akbu-LAAOCDK6CCND1CYR61P53BMP2GADD45ATOB1JUNDUSP1JUNBCDKN1ABTG2LOXSMAD9GDF15
Genes (15): DUSP1, CDK6, GDF15, JUN, TOB1, CCND1, BMP2, CDKN1A, SMAD9, JUNB, LOX, GADD45A, CCN1, TP53, BTG2
